Paper: PMC11494099
Gene lists read by software from the paper's tables and supplementary files (Rummagene). Names were converted to human gene symbols, whatever the organism studied; row order is not kept.

Column: 41467_2024_52914_MOESM1_ESM.pdf-0-Unnamed_1
Genes (8): RPS13, RPS15, RPS16, RPS17, RPS18, RPS19, RPS20, RPS21
